Paper: PMC4726092 (part 6 of 13)
Gene lists read by software from the paper's tables and supplementary files (Rummagene). Names were converted to human gene symbols, whatever the organism studied; row order is not kept.

Column: srep19429-s4.xls-tchol-kegg-Unnamed_19
Caption: Supplementary dataset 3
Genes (31): MGAM, SV2C, HSD17B12, PRKCG, GRM1, PRKG1, FGF7, PDE9A, PPP2R2A, ITPKB, SGCD, ME1, MAPK8, VAV1, SOS1, PIK3R3, IGF1, PPP1R12A, CNTN1, DNM1, SGCG, TGFBR2, PDGFRA, SLC33A1, ATP2B4, EPHB1, TAP1, SERPINB13, CAMK2B, ITGA8, PLCB4

Column: srep19429-s4.xls-tchol-kegg-Unnamed_20
Caption: Supplementary dataset 3
Genes (31): ITGB6, PPP3CA, NCK2, CACNA2D1, PIK3R5, MAPK10, SHC4, RPS6KA1, OCLN, LAMB3, CLDN16, EHD3, ERBB2, AK4, B3GALT4, HLA-DRB1, PRKG1, ITPR3, VDAC1, ITGA8, PLCB4, ACOX3, ACOT1, AKR1B1, PDGFC, KCNJ1, ITPR1, CACNA2D3, ACTA2, ARPC1A, SOS1

Column: srep19429-s4.xls-tchol-kegg-Unnamed_21
Caption: Supplementary dataset 3
Genes (32): CAMK2B, ITPR3, PRKCA, FGF14, PIK3R5, CACNA2D1, B4GALNT1, MAPK9, LCT, RPS6KA1, MAPK1, PRKCG, ATP2B2, HACD1, CHP2, COL5A1, RXRB, BID, NME1, DNM1L, PLA2G1B, ADCY7, HLA-DRB1, TGFB1, PLA2G4A, MAGI2, LAMA1, PLCB4, SGCD, ADCY2, PI4KA, ABCC2

Column: srep19429-s4.xls-tchol-kegg-Unnamed_22
Caption: Supplementary dataset 3
Genes (30): MAPK10, CACNG7, ITGA8, LAMB3, ITPR1, MYO10, ABCA12, RAF1, PDGFC, MAP2K6, HEXB, PLA2G1B, CNTN2, MYH10, ELOVL2, ADRB3, PIK3R3, CRKL, MAPK8, PIK3R5, SHC4, ADCY2, HK1, EPHA7, PLCB4, SCD, ITPR3, COL1A1, EIF4G3, PLCE1

Column: srep19429-s4.xls-tchol-kegg-Unnamed_23
Caption: Supplementary dataset 3
Genes (29): PIP5K1A, NCK2, CBLB, CACNA2D1, SGCD, ITPR1, PIK3R5, PRKG1, HRAS, ITGA4, HACD2, PIK3R3, ADRB3, CAMK2B, PPP2R2C, SOS1, RAB11FIP1, ACOX1, MAPK1, CFTR, P2RX5, MYLK, NCAM1, PRKCG, TIAM1, RHOG, B4GALT2, MAPK9, PRKCA

Column: srep19429-s4.xls-tchol-kegg-Unnamed_24
Caption: Supplementary dataset 3
Genes (31): VPS4B, CNTNAP2, ADCY7, PRKCG, DOCK2, PRKCA, MAPK3, ABCA3, ARHGEF7, MYH2, PIK3R3, RAF1, ITPR3, DOCK1, UNC5C, TNNT2, GALT, SORBS1, PLCB4, DSP, ACAA1, GRIA1, ADCY9, LAMA5, AMY1A, TNNC2, YWHAH, NT5C1A, PIK3R5, DGKH, CD40

Column: srep19429-s4.xls-tchol-kegg-Unnamed_25
Caption: Supplementary dataset 3
Genes (27): CLDN16, RPS6KA1, LAMA2, NRCAM, PLCB4, SLIT1, ACADM, HRAS, ADCY8, DNM3, PRKCA, PLA2G4E, B4GALT1, HLA-DQB1, PGM2, KRAS, MAPK8, RELN, MAPK10, BAAT, PLCZ1, CRKL, PRKCG, CAV3, TNXB, ABCB11, TGFB1

Column: srep19429-s4.xls-tchol-kegg-Unnamed_26
Caption: Supplementary dataset 3
Genes (28): PRKAB1, ABCA13, CYP4A22, PIK3R5, ATP2B4, HLA-DRA, LAMA2, SOS1, ARPC5L, CDK6, MAD1L1, GAST, PPP3CC, MAPK1, TECR, MAPK3, NT5E, CACNG7, GRK4, LAMA1, SDC2, SLC8A1, EGFR, SLIT3, PARVB, HK3, GSN, ITPR1

Column: srep19429-s4.xls-tchol-kegg-Unnamed_27
Caption: Supplementary dataset 3
Genes (30): CAPN2, PRKCA, CBLB, MYLK, ELMO1, GRIN2D, SGCA, CYP27A1, G6PC1, RXRA, ADCY7, MAPK1, HLA-G, DCC, PDGFB, PIK3R3, PIK3R5, ADK, NCAM2, RAF1, PLCB4, ERBB4, HADHA, TPM3, COL4A2, PDGFRA, ADCY9, ABCC8, EXOC4, DOCK1

Column: srep19429-s4.xls-tchol-kegg-Unnamed_28
Caption: Supplementary dataset 3
Genes (33): GALK1, PPP3CA, ADCY8, ENTPD1, SYNJ2, CUL1, ADCY7, KRAS, SHC4, HRAS, ABCC4, RAC1, MAPK9, MAPK10, MAPK1, PATJ, GRIA1, FGF23, EFNA1, PRKCA, PPARA, LAMA2, COL4A1, ADCY9, CACNB4, RAF1, SLC8A1, PIP5K1A, PECR, NRAS, ITGA8, COL1A1, ITPR1

Column: srep19429-s4.xls-tchol-kegg-Unnamed_29
Caption: Supplementary dataset 3
Genes (31): ITGA2, DGKZ, CDH1, RAF1, PRKCG, PPARD, LAMA5, MTOR, NT5C3A, SGCA, CACNG6, CAV3, PFKM, ITGA8, GRB2, SRGAP1, ABCG4, PLA2G1B, LCP2, PPP2R2B, MAPK3, SELL, ITGA4, CHP2, ADCY7, GRIN2B, ADCY8, PLPP3, TGFB1, ADCY9, EIF4EBP1

Column: srep19429-s4.xls-tchol-kegg-Unnamed_30
Caption: Supplementary dataset 3
Genes (31): LAMA2, CD40, PRKCG, KCNMB3, MAP2K1, DNM3, LLGL1, EGFR, PRKCA, MYH15, ABCC11, ARPC1B, OLR1, MAPK3, CDK6, CACNA1D, ATP2B2, MAPK8, DNM1, LALBA, KRAS, TNNT2, PIK3C2G, MAPK1, CD44, ADCY8, SLC26A7, MYBPC3, SEMA6D, ITPA, PXN

Column: srep19429-s4.xls-tchol-kegg-Unnamed_31
Caption: Supplementary dataset 3
Genes (29): PIK3R3, WASF1, LAMA2, GRIN2A, CFTR, PPP2R1B, KRAS, LLGL2, CACNB4, TNR, NRAS, PPP3CC, TUBA3C, AP2A2, ABCB9, ADSL, RXRA, RAC1, PLA2G1B, PIK3R1, ITPR3, ARPC5L, GANC, PRKCA, MYLK, PKP2, PTPRM, COL1A2, RAB5A

Column: srep19429-s4.xls-tchol-kegg-Unnamed_32
Caption: Supplementary dataset 3
Genes (33): RB1, COL4A2, PRKCG, ABCC5, ADCY9, CPT1A, KCNJ16, ERBB2, CAMK2B, ITGB2, GALE, ITGB8, NGEF, POLR2J, CDC25A, PLCD4, CACNG6, COL6A6, PIP5K1A, IL13, ADRA1A, NOS1, CD58, PRKCA, TPM3, PPP2R5A, EGFR, CTNNA1, ITGA2, MAPK3, GRB2, RAF1, TUBA8

Column: srep19429-s4.xls-tchol-kegg-Unnamed_33
Caption: Supplementary dataset 3
Genes (30): POLR1A, MUC2, PRKAB2, MAPK1, PRF1, ADRA1A, ARPC1A, NTN1, ASAP3, ADCY9, NECTIN2, LHCGR, CBL, ANGPTL4, SYNJ1, ITGA11, RAC1, RYR2, MAGI1, NRAS, KCNK10, ADCY8, HRAS, PDGFRA, SLC8A1, RPS6KA2, PTEN, PIK3CB, ITGA8, ABCC3

Column: srep19429-s4.xls-tchol-kegg-Unnamed_34
Caption: Supplementary dataset 3
Genes (32): TUBA4A, CYP7A1, ITGA1, PRKCA, MAP2K1, MAD2L1, RAF1, PLCG1, PDE11A, ABL1, ADCY8, ITGA4, DSG2, MAPK3, PXN, PLA2G4E, PIP4K2B, PLD1, SH3GLB2, CACNA1D, MAPK1, ADCY9, PIK3R1, ABCB5, ADRB3, NRAS, SGCA, CRHR1, EP300, PLCB3, COL4A1, VAV1

Column: srep19429-s4.xls-tchol-kegg-Unnamed_35
Caption: Supplementary dataset 3
Genes (30): KCNJ2, HTN1, EPB41, HCLS1, EGFR, FCGR2B, MYH6, GRB2, MAP2K1, CDH2, MAPK1, MYLK, RAF1, ITPKB, NOS2, MAPK3, SELP, MYBPC3, PLCB3, COL5A3, ADCY8, TTN, PIK3R1, STAM, PLCG2, HRAS, ABCA6, NR1H3, POLR1H, YWHAE

Column: srep19429-s4.xls-tchol-kegg-Unnamed_36
Caption: Supplementary dataset 3
Genes (31): CLDN6, MAP2K1, PIK3R1, LAMB3, PIK3R5, PTEN, ARHGEF12, REC8, RAB11FIP3, STATH, ITGB8, MAPK3, PLCB3, KRAS, SHC3, ADCY7, HRAS, COL5A2, HLA-DQB1, ITGA2, ABCD3, PLCB4, RAF1, KCNMB2, CACNB4, RARB, RAC1, PDGFRB, ATP1A3, CD36, MYH9

Column: srep19429-s4.xls-tchol-kegg-Unnamed_37
Caption: Supplementary dataset 3
Genes (30): VAV1, ACSL1, FYN, FXYD2, RYR2, HLA-DRA, VTA1, PDE10A, PGR, VCL, HRAS, INPP5K, ITGB2, ABCD4, RB1, RXRG, CYP4A22, SRGAP3, GRM5, SPP1, KRAS, RPS6KA2, ITPR1, PIK3R1, ITGA11, PDGFRA, HRH2, MAPK3, ARPC1B, CACNG6

Column: srep19429-s4.xls-tchol-kegg-Unnamed_38
Caption: Supplementary dataset 3
Genes (32): SHC3, PIK3CB, PPP2R1B, BAD, FABP1, GNA14, CD226, PIK3R3, RAP1B, ABCB6, COL4A4, PRKCG, AK7, SEMA5A, WASF1, PARD3, CACNA1D, CCNB2, HLA-DOA, MYLK, ATP1A1, PDGFB, ITGB8, NOS1, MTOR, GNAI3, HSPA6, MAPK3, MAP2K7, PIP4K2A, PLA2G4E, ITGA1

Column: srep19429-s4.xls-tchol-kegg-Unnamed_39
Caption: Supplementary dataset 3
Genes (30): KRAS, COL1A2, ATP2A3, HLA-G, MMP14, TTN, ARHGAP10, ATP1B2, BRAF, MAPK3, MAPK1, CAMP, RXRG, ABCG2, CTNNA1, PLA2G4D, ITGA11, PIK3CB, CD80, PIK3R1, IL5, ITGA4, MAPK10, MAD2L1, MAGI3, GNAZ, POLR2A, NRAS, PAK2, VWF

Column: srep19429-s4.xls-tchol-kegg-Unnamed_40
Caption: Supplementary dataset 3
Genes (29): CD2AP, ADCY9, FGF5, CLDN6, RAF1, CCND1, PLCB3, TNF, ITGA2, ADCY7, ABCA5, KRAS, EGFR, PLCG1, MAP2K1, CACNG4, PDGFD, COL6A1, CRH, NRAS, ITGA1, EEA1, ITPK1, CD86, GNAI3, UBC, GNAL, HRAS, EPHA6

Column: srep19429-s4.xls-tchol-kegg-Unnamed_41
Caption: Supplementary dataset 3
Genes (30): E2F2, MAP2K1, CXCL1, ABCA10, CCNE1, SYK, PLCG2, CDC25C, GSN, RRM1, ACSL5, DGKI, CD36, CASP8, RYR2, ATP1A3, PLA2G5, ATP2A2, CACNA1D, NRAS, JUN, CACNG4, PLPP2, PARD3, PRKCG, ADCY6, ACTB, PIK3R5, CALD1, KRAS

Column: srep19429-s4.xls-tchol-kegg-Unnamed_42
Caption: Supplementary dataset 3
Genes (31): ITGAM, ADCY6, LAMA3, ICAM1, ACTG1, FYN, GRM5, PDGFRA, ACTB, SHC1, PLCB2, PAK2, ATP2A2, ADCY8, PIK3CB, STK4, ITGB3, ITGB8, CDH5, SLC12A2, ABCC9, ADORA2B, PIK3R1, MYH15, PLD1, ACSL3, MAPK1, GRB2, SMAD2, PPP2R5B, EGFR

Column: srep19429-s4.xls-tchol-kegg-Unnamed_43
Caption: Supplementary dataset 3
Genes (32): NME4, TP53, STAT5B, ITGB3, ARHGEF26, CACNA1C, CAMK4, ABCA9, PLCG1, TNF, TJP1, NLGN1, PIK3CB, ARHGEF12, PRKACG, CD55, HSP90AA1, VPS37C, EPHA5, ITGA11, PGR, PPP2R1B, PLA2G6, HMGCS2, IQGAP2, NRAS, PDGFRA, ADRB2, SHC4, BRAF, COL5A3, ARF6

Column: srep19429-s4.xls-tchol-kegg-Unnamed_44
Caption: Supplementary dataset 3
Genes (30): ACTB, JAM3, ITGA1, JUN, ADCY3, ABCA2, RRM2B, MAPK3, PRKCA, PPP3R1, ITGA3, RAF1, PLCG1, TGFA, MAD2L2, DBI, RAC1, PLCB3, CDC26, MAP2K1, SYK, FOLR1, GLG1, PIKFYVE, C8A, JMJD7-PLA2G4B, MYH6, CCND1, ATP1A1, CCNB2

Column: srep19429-s4.xls-tchol-kegg-Unnamed_45
Caption: Supplementary dataset 3
Genes (30): PLCG2, MRAS, ABCB10, ACTG1, NME6, PPP3R1, GRB2, SHC1, PLCB2, EFNA5, PIK3CB, ITGB3, CBL, COL5A2, ITGA7, RAB5A, SCP2, HSPG2, ATP1B2, CACNA1D, CACNA1C, SELPLG, CACNG4, E2F2, BIRC2, SOS2, TUBA1C, HRAS, BUB1, ADRA1A

Column: srep19429-s4.xls-tchol-kegg-Unnamed_46
Caption: Supplementary dataset 3
Genes (31): ABCB8, PPP3R2, BIRC3, MAP2K5, INPP5E, HRAS, LPO, PRKACB, E2F1, FCER1A, PPARG, NPR1, PPP2R5E, PRKACG, HLA-DQA2, ADCY9, ABL1, NRAS, PLCB3, PLCG1, CACNA1C, CDKN1A, JAM3, PIK3R1, ARHGEF12, PLA2G3, ARPC3, TCF7L2, AMPD3, ATP2A2, IBSP

Column: srep19429-s4.xls-tchol-kegg-Unnamed_47
Caption: Supplementary dataset 3
Genes (31): CTSG, ABCC10, CDH1, CACNA2D4, HLA-DPA1, PLCG2, EPHB2, LAMA1, CCNB1, TNC, INPP5A, PRKACG, PIK3R1, OXTR, TJP1, ADCY6, PIK3CD, CAMK2A, RYR1, EZR, PLA2G5, BTRC, TNF, PLCB3, DNM3, CYP8B1, MAP2K1, POLR2I, ARPC5L, DNM2, ITGA3

Column: srep19429-s4.xls-tchol-kegg-Unnamed_48
Caption: Supplementary dataset 3
Genes (31): ITGA7, PRKACG, PDE8B, EFNB3, ACTB, PPP1CA, LDLR, MAP2K7, GRM5, ITGB2, ADCY8, BRAF, PIK3R2, PIK3R3, MYH6, ABCC12, ADCY3, MAPK14, COL4A4, MAPK3, TP53, PPP3R2, PRKAG2, CHRM3, HLA-DPB1, WASL, PTEN, KCNMB1, SPHK2, ACAA1, PIP5K1B

Column: srep19429-s4.xls-tchol-kegg-Unnamed_49
Caption: Supplementary dataset 3
Genes (31): TGFA, ACTG1, CDC25C, MAP2K1, MAPK14, ATP1A4, APRT, TUBA3D, ITGA5, PLCB2, SHC3, SEMA6A, FABP2, MAPK11, PSD2, P2RX7, PRKAA2, PIP5K1B, CCND1, PDGFB, ITGB3, PIP5K1C, TNF, SPTAN1, CDH2, ADCY3, COL1A1, COL2A1, CASP9, GNA12, MAP3K1

Column: srep19429-s4.xls-tchol-kegg-Unnamed_50
Caption: Supplementary dataset 3
Genes (26): ITGA7, CHRNA7, PLA2G6, KRAS, PLCB2, RASSF1, HLA-DMA, GNAI1, CPT1B, PDGFRB, CTNNA1, RASA1, PIK3CB, PIP5K1C, CDC42, CACNA1C, ACTG2, CALML5, ITGB8, ITGB5, CANT1, ITGA4, PRKACB, ASAP3, LAMA3, ADCY6

Column: srep19429-s4.xls-tchol-kegg-Unnamed_51
Caption: Supplementary dataset 3
Genes (30): AKT3, PTK2B, PPP3CC, LAMC2, MAD2L2, JMJD7-PLA2G4B, GAB1, PLCG1, CLDN14, ITGA3, VEGFC, EPHA3, CREBBP, PAK2, PRKACB, SHC2, HTR2A, SERPINB6, GUK1, CDC26, PRKG2, CCKBR, KCNU1, IMPA2, ICOS, CACNA2D4, PLA2G6, RAB11A, FABP7, ITGA9

Column: srep19429-s4.xls-tchol-kegg-Unnamed_52
Caption: Supplementary dataset 3
Genes (30): GNRHR, LAMA5, GNAI3, UNC5B, CAV1, GNAO1, TRPV6, MAPK11, IPPK, SLC27A1, BUB1, PLA2G4B, GRIN2D, POLR2H, SOS2, AKT2, ADCY6, SYMPK, VCL, CAMK2A, NEDD4L, BRAF, PRKCQ, ACTN1, PLCG2, LAMA4, ITGAM, ACTB, HLA-DQA1, FGFR3

Column: srep19429-s4.xls-tchol-kegg-Unnamed_53
Caption: Supplementary dataset 3
Genes (29): PPP1R14A, CHRM1, PRKACG, ERBB3, PLA2G3, CST1, PLCD4, RAC2, PLD1, TNN, CD6, ADCY6, NRP1, MAPK12, E2F1, ITGA7, PRKCQ, LAT, ACTG1, PDE6C, TNXB, CPT2, MET, PDPK1, PLCD1, GNAI2, CACNG5, GRIN2C, PIK3CB

Column: srep19429-s4.xls-tchol-kegg-Unnamed_54
Caption: Supplementary dataset 3
Genes (31): IL1R2, ADRB1, MAPK12, PIK3CD, ATP1B1, PAK6, SDC3, SHC2, ERBB2, FCGR2C, PPP2CB, PPP1CA, LEF1, CACNA2D4, ITGB5, PIK3CA, LAMA2, MPDZ, CPT1C, CAMK2A, HLA-DRB5, FGFR3, CLDN14, DGKE, PRKACG, MAP3K4, PDE1C, MRAS, CACNA1C, BRAF, EFNA3

Column: srep19429-s4.xls-tchol-kegg-Unnamed_55
Caption: Supplementary dataset 3
Genes (31): CD2, ACTB, ADRA1D, PIK3R2, IL1R1, HLA-DRB3, FOXO3, GRIN2A, AGTR1, PDGFD, CALML5, PRKACG, BAD, PDE3B, EFNA4, ACTN2, PRKCD, CTNNB1, SLC27A5, GNA11, ITGA9, CCNB1, NPR1, INPP1, SSTR2, AGAP1, TPM2, CLDN18, ERBB2, ADCY3, LAT

Column: srep19429-s4.xls-tchol-kegg-Unnamed_56
Caption: Supplementary dataset 3
Genes (30): PTPRF, GMPS, PRKCD, CAV1, UNC5D, TUBB, CACNB1, ADCY6, MAP3K20, RAC1, INPP5D, PIK3CD, SV2A, CA2, TGFB2, CALM2, ADORA2B, PPP1CC, SCIN, PRKACG, PKMYT1, PIK3CG, PPP2CA, PAK4, CHRM3, MAPK1, CXCR2, UCP1, PLA2G5, ESPL1

Column: srep19429-s4.xls-tchol-kegg-Unnamed_57
Caption: Supplementary dataset 3
Genes (30): MYH6, POLR2E, ANAPC7, RAPGEF3, ARPC3, DGKQ, ACTG1, ARAP3, ABL1, MYH7B, TCF7L1, GAB2, AKT3, COL2A1, ADCY3, CDKN2A, GP6, SHC1, GNAS, SLC8A1, NRAS, RAMP2, CLDN18, ATP1A4, CALML5, RAF1, PLCB2, ACSL6, PIK3R2, ITGA9

Column: srep19429-s4.xls-tchol-kegg-Unnamed_58
Caption: Supplementary dataset 3
Genes (29): PLCB2, POLD3, HRAS, SEMA3E, SLC27A2, DNM2, CACNG5, BRAF, CADM1, CACNA1I, KCNE2, CBLC, DGKD, GRIA2, PRKACB, ANAPC1, MAP2K4, ITGA5, AKT1, FGF12, ITGB5, MYH7, PSD4, HCLS1, PRKG2, SDC1, AKT2, LAMC2, PRKACG

Column: srep19429-s4.xls-tchol-kegg-Unnamed_59
Caption: Supplementary dataset 3
Genes (30): PDK1, ARPC4, MDM2, PPP1CA, GNAI1, POLR2B, IQSEC1, LAMA4, CDK4, TPM2, ITGA2, ITGA5, PPP1CB, FCGR2A, MAD2L2, EREG, CDS2, DRD1, PDPK1, PLXNC1, COL4A2, MAPK14, PLA2G2D, ITGB4, CACNA1D, MUC5B, MYH3, GNAS, CACNB1, CLDN10

Column: srep19429-s4.xls-tchol-kegg-Unnamed_60
Caption: Supplementary dataset 3
Genes (31): STAT5A, PRKACB, ROBO1, PPP2R1A, HLA-DOA, DMD, PIK3CA, ADIPOQ, CALM2, PLA2G5, MYH9, CALML5, PIP4K2B, CDK1, THBS2, ADPRM, ITGAV, WASF2, CHRM1, ITGA5, RAB5C, GAB2, PRB1, MAPK3, SLC4A2, ADCY3, ADRB1, SMC1B, EPN1, INPP5D, MAP2K2

Column: srep19429-s4.xls-tchol-kegg-Unnamed_61
Caption: Supplementary dataset 3
Genes (30): CD80, CSNK2B, WASL, RDX, ITGB4, TNNI3, SEMA3A, DRD2, PLCB2, ADCY3, GNAQ, KCNJ10, SMAD3, HSP90AB1, CLTCL1, PDGFB, MAPK11, HLA-C, INPPL1, RAC2, DSC2, LYN, PGM1, PRB2, PDE1C, CALM1, SKP1, MAP2K4, LPL, PRKACB

Column: srep19429-s4.xls-tchol-kegg-Unnamed_62
Caption: Supplementary dataset 3
Genes (30): NOS1, PDE6D, GNA13, GNAI1, ITPKA, ACTN3, CD86, PAK2, PPP3R1, SLC9A4, PLCB2, EPN2, CDKN1A, ATP1B1, PIK3CA, MAPK13, MAPK12, ITGB4, VASP, CALML3, HLA-F, PPP1R1A, ITGB2, TGFB2, PLA2G6, GNAI2, GNAI3, AGRN, GK2, PRKACB

Column: srep19429-s4.xls-tchol-kegg-Unnamed_63
Caption: Supplementary dataset 3
Genes (30): GNAQ, JMJD7-PLA2G4B, CAMK2A, PIK3CG, VTN, CFL2, FYN, EPB41L3, ADRA1B, SIGLEC1, CDK1, RAP1A, PKMYT1, MYH14, VAV2, DES, CALM2, PLTP, CRK, TGFB2, INS, FGF1, NOS2, FGFR2, PFAS, ITGAV, PRKACB, VEGFA, PIK3CD, ITGA9

Column: srep19429-s4.xls-tchol-kegg-Unnamed_64
Caption: Supplementary dataset 3
Genes (29): RYR2, INPP5J, CALM3, INPP5D, CDK2, ARPC2, CADM3, TLR4, CALM1, ANAPC7, PRKCZ, CYP4A11, CALML5, PDE6A, CACNG5, COL6A3, CACNA2D2, SEMA3F, PLA2G10, PAK5, RAP1B, CSF2, KCNK2, ARPC1B, CASP9, MYH7, PLA2G6, PDCD6IP, PRKG2

Column: srep19429-s4.xls-tchol-kegg-Unnamed_65
Caption: Supplementary dataset 3
Genes (30): BEST2, ADRB1, PLA2G2A, GNAI3, GNAI2, CCNA1, IL3, ANAPC1, ZFYVE16, ITGB7, PDGFD, ITGAV, RAC2, GSK3B, RAB7A, CALML3, HLA-E, PLA2G3, SRC, CDKN2A, ICAM1, JMJD7-PLA2G4B, DES, PDE7B, PIK3R2, ATP1B3, PARD6G, FGFR2, PLCB3, AQP7

Column: srep19429-s4.xls-tchol-kegg-Unnamed_66
Caption: Supplementary dataset 3
Genes (29): TGFA, DMD, LAMC3, CCKAR, PDE2A, CACNA2D2, ACTN1, PVR, RAC1, EIF4G2, ARPC5, GNA11, CDC42, CALM3, ARAP2, SOS2, SMC3, AKT1, ITGB8, PLA2G2E, MAPK12, FABP4, MAPK13, CALM2, PRH2, EPHA1, ACTB, GNAQ, CACNB1

Column: srep19429-s4.xls-tchol-kegg-Unnamed_67
Caption: Supplementary dataset 3
Genes (30): ITGA11, PPP3R2, ACTG1, PLA2G3, LIMK1, CTNNB1, HLA-A, GNAS, ADA, CDC16, ACE, ACTN2, SLC27A6, LAMB4, ITGA5, BCAR1, PLA2G12A, ATF4, GNA14, CDK4, CBL, TUBB1, PLA2G2D, INPP4A, CDK1, GAB1, PGF, ATP4B, PRKCD, CD4

Column: srep19429-s4.xls-tchol-kegg-Unnamed_68
Caption: Supplementary dataset 3
Genes (29): MAP2K4, PIK3CD, SH3GL2, PLK1, CXADR, CAMK2G, PRH1, JUN, CD274, TUBB2A, ASAP2, CALM1, RPS6KB2, PNPT1, TNNI3, PLA2G12B, BRAF, ITGA1, IGSF5, SDC4, IL10, PPP2R5C, CLTB, EHHADH, PIK3C2B, GNAL, NFATC2, TCF7, ITGB7

Column: srep19429-s4.xls-tchol-kegg-Unnamed_69
Caption: Supplementary dataset 3
Genes (28): AMPD1, PIK3CD, LYZ, MAP2K2, COL4A1, GUCY1A1, ITGB7, ILK, PIK3CG, GNAS, ITGB4, NEO1, SHC2, ITGA2B, PRKCI, PIK3CA, RPS6KB2, PIK3R2, CAMK2A, MYL2, ATP4A, HLA-DOB, GNG12, RET, NFATC3, IL1B, BDKRB1, PRKCD

Column: srep19429-s4.xls-tchol-kegg-Unnamed_70
Caption: Supplementary dataset 3
Genes (28): ACTC1, CLTA, RAMP1, LYN, PPP3CB, PCK2, SDC3, VAV2, NFATC1, RAB5B, ADCY6, HRH2, RAC3, ARF6, CDC42, PLA2G2C, INS, SOS2, F11R, WASF1, MOS, ATP1A2, ITGA6, DGKA, GRB2, SLC4A2, ITGAV, HMMR

Column: srep19429-s4.xls-tchol-kegg-Unnamed_71
Caption: Supplementary dataset 3
Genes (26): CALM2, CALM1, FBXO5, SEMA5B, ROCK1, PLN, BDKRB1, FABP5, CHMP2A, PIK3CD, ACTN4, ITGA2, GNA11, PPID, AKT3, CD28, DMD, GJD2, CLDN5, SST, COMP, HLA-DQA2, CAV2, PLA2G2F, PIK3R2, DCK

Column: srep19429-s4.xls-tchol-kegg-Unnamed_72
Caption: Supplementary dataset 3
Genes (25): PPP2CB, PI4K2B, PIK3R2, MAPK7, SERPINB1, GJA1, ACTN1, MYH7, IMPDH1, AKT3, CALML3, CGA, PLA2G10, ITGA2B, HLA-DPA1, CYFIP1, GUCY1B1, PTEN, PAK6, ATP1B3, F2R, CTTN, ACADL, ADRA1D, SGCB

Column: srep19429-s4.xls-tchol-kegg-Unnamed_73
Caption: Supplementary dataset 3
Genes (27): HLA-DPB1, ADRB2, CACNB3, SEMA4A, FABP3, CALM3, MAPK13, LYN, GNA12, AKT3, DES, PTK2, HGF, AKT2, PIP4K2A, PRKCD, CST5, NME5, PIP4K2C, C8G, CDK2, MAP2K2, COL11A1, TPM4, CASP3, ANAPC10, GNAQ

Column: srep19429-s4.xls-tchol-kegg-Unnamed_74
Caption: Supplementary dataset 3
Genes (26): DAG1, GJA1, COL3A1, AKT3, CBLC, LMNA, F11R, FGF10, GRM5, CALCRL, CLDN8, ITGA6, SGO1, COL1A2, CALML5, PLA2G2A, CALML3, AKT2, ACTN3, ADCY4, AP2A1, BST1, CACNA2D2, ILK, PDE4B, NFAT5

Column: srep19429-s4.xls-tchol-kegg-Unnamed_75
Caption: Supplementary dataset 3
Genes (26): NECTIN1, PIK3CA, SMURF1, PIK3CG, GNAQ, PRKAG3, HTR4, SPDYC, MAP3K2, ITGA6, CYCS, CALML5, ABLIM3, SGCB, GNAS, ADCY3, MMP2, MYLK3, ADRA1B, ITGB8, AKT2, SPHK1, ACTN2, LAMC3, RHOA, MAP2K1

Column: srep19429-s4.xls-tchol-kegg-Unnamed_76
Caption: Supplementary dataset 3
Genes (25): CD47, RAC3, SLC9A1, CACNG1, IQSEC3, ITGAM, PPP2CA, ITGA9, CLTC, TUBAL3, PPP1R12B, PIK3CA, ITGA11, NUDT5, GNAI1, HBEGF, ITGB7, PAK4, CALM3, LAMB4, MYL3, MARCKS, GNAS, CAMK4, CST4

Column: srep19429-s4.xls-tchol-kegg-Unnamed_77
Caption: Supplementary dataset 3
Genes (24): UNC5A, ITGA1, SOS2, GUCY2C, DAG1, USP8, MYL2, ANAPC13, PLA2G2E, GNA15, GNA11, PI4KB, CDC16, SRC, BTC, CSNK2A2, ENAH, PDGFRB, CLDN5, CHAD, LIMK2, MYLK2, IL6, ATP2B1

Column: srep19429-s4.xls-tchol-kegg-Unnamed_78
Caption: Supplementary dataset 3
Genes (24): RAMP3, PRKAA1, PPP1CC, VPS37B, AKT2, PLXNB2, MAP2K1, MYC, CSF2, CAMK2G, CCNA2, THBS1, PI4K2A, NUDT9, TUBA1A, CACNG8, ATP2A2, PIK3R1, PIK3CG, PLA2G2D, ALCAM, ACTC1, MUC7, TJP2

Column: srep19429-s4.xls-tchol-kegg-Unnamed_79
Caption: Supplementary dataset 3
Genes (23): FZR1, PPP3R1, ITGA10, CALM2, TUBB3, NRXN3, SSH1, CACNB3, PLA2G12A, WASF3, RAB11FIP4, PLK1, RPS6KB1, LAMB1, ROBO3, INPP5B, GNAS, CALM1, YES1, CALML5, GART, DMD, COL5A3

Column: srep19429-s4.xls-tchol-kegg-Unnamed_80
Caption: Supplementary dataset 3
Genes (22): CCND3, HLA-DMA, ITGA2B, PRKCH, ANAPC5, LMNA, TLR2, COL6A2, RAB11B, PARD6B, MAPK7, CDIPT, F2R, ARPC4, ADCY4, PLA2G12B, HTR2A, PIK3CA, ATP1A2, PKM, RBX1, EPHA4

Column: srep19429-s4.xls-tchol-kegg-Unnamed_81
Caption: Supplementary dataset 3
Genes (21): PIK3CD, PIK3CG, CD38, TPM4, POLR1E, FLT1, GNAI2, PPP1CB, IMPA1, COL5A2, GNAQ, PDGFRB, ASAP1, PPP1CC, TUBB8, SEMA4C, AKT1, THBS3, SGCB, CRK, CHRM2

Column: srep19429-s4.xls-tchol-kegg-Unnamed_82
Caption: Supplementary dataset 3
Genes (22): PDE3B, IL4, WASF2, ADCY4, PPP2CB, TUBB6, CDS1, PRKCZ, SERPINB9, PLA2G10, ITGA6, CACNA1C, TGFB3, SRC, DPYSL2, CLDN8, MYH9, SLK, PIK3R1, GP5, IRAG1, AQP5

Column: srep19429-s4.xls-tchol-kegg-Unnamed_83
Caption: Supplementary dataset 3
Genes (22): CHRM2, MYL3, GUCY1A1, AKT1, PARD6G, ARHGEF11, LAMC1, PIK3C3, SPP1, MOS, RPS6KB1, GMPR, TNNC1, PECAM1, PLA2G2C, AGTR1, HBEGF, DMBT1, PAK1, VAPA, ROCK1, PIK3R2

Column: srep19429-s4.xls-tchol-kegg-Unnamed_84
Caption: Supplementary dataset 3
Genes (22): PLA2G2A, PIK3CA, DAG1, NRG4, HLA-DQA1, PPP2R1A, PLA2G2F, GNAS, FGF11, SPDYA, PDE1A, GNAI1, COL11A1, CACNB3, COL4A4, PIK3C2A, ARAP1, CALML3, CLDN17, TUBA1B, CACNG1, NOS3

Column: srep19429-s4.xls-tchol-kegg-Unnamed_85
Caption: Supplementary dataset 3
Genes (20): ALLC, DAG1, MPZ, PDGFRB, CALM1, LMNA, ITGB3, PLA2G2D, CDC42, PLPP1, CALM2, GNAQ, MAP2K2, CXCL12, GP9, PIK3CG, KCNN4, RAB31, TUBA3E, PLCG1

Column: srep19429-s4.xls-tchol-kegg-Unnamed_86
Caption: Supplementary dataset 3
Genes (19): CACNG8, VCL, PTPRC, ADCY4, AMPD2, PPP1CB, EPHB6, MYH7B, MAP3K2, LAMB2, SDC1, CACNA1B, CALM3, VWF, CHMP4B, PTK2, PPP2R5D, CSNK1D, COL3A1

Column: srep19429-s4.xls-tchol-kegg-Unnamed_87
Caption: Supplementary dataset 3
Genes (19): ANAPC10, CDKN1B, CFL2, COL6A1, VCAM1, CXCL8, CRK, GUCY1B1, ACTN3, ITGA10, CALM2, CSF1R, GP1BA, PTK2B, PRIM1, SGCB, ADCY4, GNRH1, ITGA3

Column: srep19429-s4.xls-tchol-kegg-Unnamed_88
Caption: Supplementary dataset 3
Genes (19): HLA-DRB5, CST3, PRKCH, SEMA4D, HCK, TGFB3, ITGA10, SH3GLB1, MAP2K2, PAPSS2, YWHAG, ACTN4, AREG, PPP3R2, KCNMB4, PRKAG1, FYN, PIK3CB, MAP3K3

Column: srep19429-s4.xls-tchol-kegg-Unnamed_89
Caption: Supplementary dataset 3
Genes (18): NTSR1, HLA-DRB3, ARPC2, SPDYC, FGD3, TNNC1, SRC, GNAI2, HTR2B, TRAF6, MYH7, GUCY1A1, GP1BB, BCL2, AKT1, GNA13, POLE3, IL12B

Column: srep19429-s4.xls-tchol-kegg-Unnamed_90
Caption: Supplementary dataset 3
Genes (17): AVPR1A, ERBB3, PIKFYVE, CACNG1, HTR7, NFKB1, ARPC5, PNP, PTTG1, CAMK2G, GNRH2, NRXN2, RAC2, PPP2CA, TUBB2B, SLC9A1, LAMA3

Column: srep19429-s4.xls-tchol-kegg-Unnamed_91
Caption: Supplementary dataset 3
Genes (16): IL6, CLDN17, MAP2K2, EPB41L1, ITGAX, DAG1, PAK1, TACR3, VAMP2, PAK5, PTTG2, VPS25, GNAQ, CALML3, POLR3G, SHC3

Column: srep19429-s4.xls-tchol-kegg-Unnamed_92
Caption: Supplementary dataset 3
Genes (15): MYL10, ENTPD4, CACNG8, PLA2G2E, IL2RB, ITGB3, PLA2G10, GUCY1B1, PIK3CG, PLCG2, PIK3CA, ITGA7, ANAPC13, ITGAV, GSK3B

Column: srep19429-s4.xls-tchol-kegg-Unnamed_93
Caption: Supplementary dataset 3
Genes (13): PDE6G, CDC42, ERBB3, FLNC, MYH3, ACTB, RELA, MPZL1, ADORA2A, PLD2, ITGA10, CALM1, CXCR1

Column: srep19429-s4.xls-tchol-kegg-Unnamed_94
Caption: Supplementary dataset 3
Genes (13): CALM3, PLA2G2A, PRKACG, EPHA2, NME3, CDH15, VCL, PIP5K1B, CGN, FBXW11, PPP1CA, FCGR3A, SERPINB2

Column: srep19429-s4.xls-tchol-kegg-Unnamed_95
Caption: Supplementary dataset 3
Genes (13): CCNE2, SPHK2, ITGA3, PIP5K1C, PAK6, LIMK1, PLA2G4F, IFNG, CALM1, CTLA4, ADCY4, TJAP1, NME7

Column: srep19429-s4.xls-tchol-kegg-Unnamed_96
Caption: Supplementary dataset 3
Genes (13): HGS, AKT1, ICOSLG, YWHAQ, CYP4A11, RGS3, PLA2G12A, ARG2, PPP2R2D, PIK3CB, ADCY3, PDE7A, ACTG1

Column: srep19429-s4.xls-tchol-kegg-Unnamed_97
Caption: Supplementary dataset 3
Genes (13): ATP2A1, EDNRA, ACAP1, PLA2G12B, FBXO43, FLT1, LAMB1, MYL2, ITGB5, ENTPD6, CFL1, NECTIN3, SEMA4F

Column: srep19429-s4.xls-tchol-kegg-Unnamed_98
Caption: Supplementary dataset 3
Genes (13): PRKCI, SEMA3B, POLR3A, PIP5K1B, CACNA1G, CNTNAP1, CALML3, PIK3CG, MARCKSL1, MYL6B, RAB3B, ZYX, FSHB

Column: srep19429-s4.xls-tchol-kegg-Unnamed_99
Caption: Supplementary dataset 3
Genes (12): SDC4, ARFGAP1, EDNRB, POLD1, ATF4, ANAPC5, ARHGEF4, EPHB3, CD14, ROCK2, ARHGAP5, CTNNB1

Column: srep19429-s4.xls-tchol-kegg-Unnamed_100
Caption: Supplementary dataset 3
Genes (12): PIP5K1C, RAB5C, ITGB7, HSPB1, PLA2G2C, YWHAZ, POLR1C, PPP2R1A, IBSP, PLCB2, CXCR4, MYL6

Column: srep19429-s4.xls-tchol-kegg-Unnamed_101
Caption: Supplementary dataset 3
Genes (12): SERPINB10, SNF8, MYH14, CALML3, PRKACB, ENPP3, CDC20, PLA2G2F, HLA-C, PARVA, PLXNB1, PAK4

Column: srep19429-s4.xls-tchol-kegg-Unnamed_102
Caption: Supplementary dataset 3
Genes (12): MET, PDE4C, PLA2G2E, FGF18, DRD1, CALM3, RABEP1, PTK2, CDH3, LHB, VEGFB, CLDN20

Column: srep19429-s4.xls-tchol-kegg-Unnamed_103
Caption: Supplementary dataset 3
Genes (12): RBSN, TGFB3, NPR2, RHOD, ADCY4, CAMK2G, RYR1, TNC, AKT3, HLA-F, GUCY2D, EZR

Column: srep19429-s4.xls-tchol-kegg-Unnamed_104
Caption: Supplementary dataset 3
Genes (12): JAM2, TGFB2, SPN, LAMC1, PFN2, STAG3, MAP2K2, ADCY10, PDE1A, ITGA7, SEMA3C, CALM3

Column: srep19429-s4.xls-tchol-kegg-Unnamed_105
Caption: Supplementary dataset 3
Genes (11): CLDN20, EFNB2, RAB13, POLR2G, PTGER3, ACTB, BRAF, YWHAB, CASP3, ADCY4, HSPA1B

Column: srep19429-s4.xls-tchol-kegg-Unnamed_106
Caption: Supplementary dataset 3
Genes (11): GRK1, ADRB1, ATIC, PPP1CA, LAMB2, HLA-E, PLA2G12A, AMOTL1, ITGA9, SEMA3D, SPDYA

Column: srep19429-s4.xls-tchol-kegg-Unnamed_107
Caption: Supplementary dataset 3
Genes (11): PAK6, EHD4, EPHB4, AKT2, JAM2, PTAFR, PDE6B, ARG1, CAMK2G, PLA2G12B, BAIAP2

Column: srep19429-s4.xls-tchol-kegg-Unnamed_108
Caption: Supplementary dataset 3
Genes (11): GUCY1A1, LIMK2, GDA, AURKA, CLDN1, CD1D, RAB7A, ADRA1D, COL2A1, ACTN1, CD8B

Column: srep19429-s4.xls-tchol-kegg-Unnamed_109
Caption: Supplementary dataset 3
Genes (10): PPP3CB, ACTN4, ITGA6, ACTG1, MYLK3, PSD, SCIN, POLR2D, NFATC4, CHRM3

Column: srep19429-s4.xls-tchol-kegg-Unnamed_110
Caption: Supplementary dataset 3
Genes (9): PTGIR, SLC8A2, ARPC3, MVB12B, ENPP1, CLDN1, ITGB5, CDK5, CLDN11

Column: srep19429-s4.xls-tchol-kegg-Unnamed_111
Caption: Supplementary dataset 3
Genes (9): DNM2, AFDN, LAMC2, P2RX6, POLR2C, SRGAP2, MYLK2, ACTN2, CLDN11

Column: srep19429-s4.xls-tchol-kegg-Unnamed_112
Caption: Supplementary dataset 3
Genes (9): NT5M, ARHGEF1, SEMA7A, CLDN7, ADRB1, LAMA4, HTR5A, FGFR4, NLGN2

Column: srep19429-s4.xls-tchol-kegg-Unnamed_113
Caption: Supplementary dataset 3
Genes (9): PDE5A, CLDN7, GRIN2C, ROCK1, FLT4, SMAP1, ROCK2, RRAS2, MYL9

Column: srep19429-s4.xls-tchol-kegg-Unnamed_114
Caption: Supplementary dataset 3
Genes (9): PAK1, TLN2, CLDN3, PLA2G2C, POLR3B, FGFR4, PTPRC, CHRM3, PLCD1

Column: srep19429-s4.xls-tchol-kegg-Unnamed_115
Caption: Supplementary dataset 3
Genes (9): HLA-A, SRC, PIP5K1C, HSPA1A, PLA2G2F, PTGFR, RAC3, GNA12, POLR1D

Column: srep19429-s4.xls-tchol-kegg-Unnamed_116
Caption: Supplementary dataset 3
Genes (8): GUCY1B1, EPHA8, POLR3H, CCKBR, ICAM2, ASH1L, BAD, ABI2

Column: srep19429-s4.xls-tchol-kegg-Unnamed_117
Caption: Supplementary dataset 3
Genes (9): PDCD1LG2, CAMK2A, TNN, CSNK2A1, INSRR, MAP2K2, ENTPD5, PTK2, EHD1

Column: srep19429-s4.xls-tchol-kegg-Unnamed_118
Caption: Supplementary dataset 3
Genes (9): WASL, AVPR1B, RND1, PARD6A, HRH1, PAK4, MAG, RAB22A, POLA2

Column: srep19429-s4.xls-tchol-kegg-Unnamed_119
Caption: Supplementary dataset 3
Genes (9): POLE4, RHOA, SEMA4G, FGF17, KIT, VDAC2, PALS1, CLDN3, SHC1

Column: srep19429-s4.xls-tchol-kegg-Unnamed_120
Caption: Supplementary dataset 3
Genes (8): POLR3C, PLXNA1, TACR1, CD276, ARRB1, PARVG, CLDN23, ITGA5

Column: srep19429-s4.xls-tchol-kegg-Unnamed_121
Caption: Supplementary dataset 3
Genes (8): BRAF, SEMA6C, HLA-DOB, CFL2, TJP3, PDE4A, HSPA2, TACR2

Column: srep19429-s4.xls-tchol-kegg-Unnamed_122
Caption: Supplementary dataset 3
Genes (8): RAC2, ITGA9, SLC8A3, RRAS, POLE2, SEMA3G, FOLR2, CD22

Column: srep19429-s4.xls-tchol-kegg-Unnamed_123
Caption: Supplementary dataset 3
Genes (8): ICAM3, DGUOK, CFL1, NTRK1, INS, CLDN15, ACTN1, SLC25A31

Column: srep19429-s4.xls-tchol-kegg-Unnamed_124
Caption: Supplementary dataset 3
Genes (8): NTN3, ADRA1B, PAK5, CHMP4C, CD28, CCND1, YBX3, PDE1B

Column: srep19429-s4.xls-tchol-kegg-Unnamed_125
Caption: Supplementary dataset 3
Genes (8): RRM2, ITGB4, CTTN, CLDN23, GNA11, ACTN2, RHOA, RAB11FIP2

Column: srep19429-s4.xls-tchol-kegg-Unnamed_126
Caption: Supplementary dataset 3
Genes (8): CLDN15, PPP3CB, TLN1, MYL12A, NT5C1B, PARD6B, TRPC1, CDC42

Column: srep19429-s4.xls-tchol-kegg-Unnamed_127
Caption: Supplementary dataset 3
Genes (7): POLR3K, ROCK1, TIAM2, PLN, CLDN19, CD8A, CHMP6

Column: srep19429-s4.xls-tchol-kegg-Unnamed_128
Caption: Supplementary dataset 3
Genes (7): PRIM2, FGF20, IZUMO1R, CALML5, MYL7, CLDN19, VASP

Column: srep19429-s4.xls-tchol-kegg-Unnamed_129
Caption: Supplementary dataset 3
Genes (7): CACNA1E, ITGA5, AKT1, ITGAV, POLR3D, SMURF2, PDCD1

Column: srep19429-s4.xls-tchol-kegg-Unnamed_130
Caption: Supplementary dataset 3
Genes (7): CLDN4, GNA15, ENTPD3, ARFGAP3, SSH3, MYL5, RAC2

Column: srep19429-s4.xls-tchol-kegg-Unnamed_131
Caption: Supplementary dataset 3
Genes (7): MYL12B, THBS2, CLDN22, GNAS, ACTN3, CDC42, NUDT2

Column: srep19429-s4.xls-tchol-kegg-Unnamed_132
Caption: Supplementary dataset 3
Genes (7): PAK5, LIMK1, POLR3F, ESAM, CYSLTR2, TFRC, CDK4

Column: srep19429-s4.xls-tchol-kegg-Unnamed_133
Caption: Supplementary dataset 3
Genes (6): PRPS1L1, ITPKA, MYL9, RAB5B, DIAPH1, ITGB4

Column: srep19429-s4.xls-tchol-kegg-Unnamed_134
Caption: Supplementary dataset 3
Genes (6): POLE, PPP1CC, CLDN4, GSK3B, CAV1, BDKRB2

Column: srep19429-s4.xls-tchol-kegg-Unnamed_135
Caption: Supplementary dataset 3
Genes (6): ASAP2, DIAPH3, CALM2, CDC42, RHOA, AK1

Column: srep19429-s4.xls-tchol-kegg-Unnamed_136
Caption: Supplementary dataset 3
Genes (6): FOLR3, AVPR1A, VTN, CLDN22, ENTPD2, CYFIP2

Column: srep19429-s4.xls-tchol-kegg-Unnamed_137
Caption: Supplementary dataset 3
Genes (6): VAV2, EHD2, HTR6, CAV1, CRB3, NT5C2

Column: srep19429-s4.xls-tchol-kegg-Unnamed_138
Caption: Supplementary dataset 3
Genes (5): COL6A3, CXCR4, BST1, MYL10, POLR2J2

Column: srep19429-s4.xls-tchol-kegg-Unnamed_140
Caption: Supplementary dataset 3
Genes (5): NPR2, VDAC3, GRK2, ITGB7, ACTN3

Column: srep19429-s4.xls-tchol-kegg-Unnamed_141
Caption: Supplementary dataset 3
Genes (5): LAMC3, PRUNE1, MET, SPHK1, BDKRB2
